Paper: PMC5566220
Source: Rummagene, which extracts columns of genes from supplementary tables. Genes are given as human symbols even where the study used another organism, and not in the table's order.

Column: 41598_2017_Article_9042.nxml--Gene; 41598_2017_9042_MOESM2_ESM.xlsx-Statistical_analysis-Unnamed_2; 41598_2017_9042_MOESM2_ESM.xlsx-SRM_conditions-Unnamed_2
Caption: selected with significant variation in dnA and MHA compared to N (variation rate ≥ |**2**)  Proteins with significant variation in urine by iTRAQ analysis in hypertensives under chronic RAS suppression developing albuminuriaANXA1CD44C3S100A8S100A9
Genes (5): ANXA1, C3, CD44, S100A8, S100A9

Column: 41598_2017_9042_MOESM2_ESM.xlsx-immune_response_cells-Unnamed_2
Caption: In the shotgun experiment, a total of 24**1**  Supplementary Tables
Genes (23): AHSG, ANXA1, ANXA3, APCS, ASAP2, AZU1, C3, CALR, CAMP, CD14, CD4, CEACAM6, CLEC7A, COLEC12, CSF1, DOCK2, FCGR3B, GAS6, PECAM1, PRTN3, SWAP70, THBS1, VIM

Column: 41598_2017_9042_MOESM2_ESM.xlsx-adhesion_blood_cells-Unnamed_2
Caption: In the shotgun experiment, a total of 24**1**  Supplementary Tables
Genes (54): A2M, ANXA1, APCS, APOA4, APOE, APOH, ATRN, C3, CD14, CD4, CD44, CD46, CD55, CD59, CDH1, CSF1, ELANE, EZR, F11R, F2, FCGR3B, FGA, FN1, GAS6, GP6, ICAM1, ICOSLG, IL6ST, JAM3, L1CAM, LGALS3, LTF, MCAM, MSN, ORM1, PECAM1, PLAU, PLAUR, PPIB, PRDX2, PROC, RAC1, RELA, RIPOR2, S100A8, S100A9, SERPING1, SPP1, SRC, THBS1, THY1, TXN, VCAM1, VWF

Column: 41598_2017_9042_MOESM2_ESM.xlsx-adhesion_immune_cells-Unnamed_2
Caption: In the shotgun experiment, a total of 24**1**  Supplementary Tables
Genes (45): A2M, ANXA1, APOA4, APOE, APOH, ATRN, CD14, CD4, CD44, CD46, CDH1, CSF1, ELANE, EZR, F11R, F2, FCGR3B, FGA, FN1, GAS6, ICAM1, ICOSLG, IL6ST, JAM3, LGALS3, LTF, MCAM, MSN, ORM1, PECAM1, PLAU, PLAUR, PRDX2, PROC, RAC1, RELA, RIPOR2, S100A8, S100A9, SERPING1, SPP1, THBS1, THY1, TXN, VCAM1

Column: 41598_2017_9042_MOESM2_ESM.xlsx-Phagocytosis-Unnamed_2
Caption: In the shotgun experiment, a total of 24**1**  Supplementary Tables
Genes (25): AHSG, ANXA1, ANXA3, APCS, ASAP2, ATG2A, AZU1, C3, CALR, CAMP, CD14, CD4, CEACAM6, CLEC7A, COLEC12, CSF1, DOCK2, FCER2, FCGR3B, GAS6, PECAM1, PRTN3, SWAP70, THBS1, VIM
